Source: Rummagene, which extracts columns of genes from supplementary tables. Genes are given as human symbols even where the study used another organism, and not in the table's order.

Genes (23): TNFSF10 GATA3 CD40 CCR4 BTLA IL6 TNFRSF8 CD40LG GZMB ICOS LAT TNFSF8 HDAC9 RNF128 IL5 TBX21 LTA PDCD1 PRF1 IFNG FASLG CD70 TNFRSF4
Column: 1479-5876-7-3.nxml--GENE
Caption: The results of these experiments confirmed to a large extent what we reported previously [**1**]  Differential expression of genes involved in T-cell anergy and immune toleranceBTLACD40CD40LCD70FASLGGZMBHDAC9ICOSIFNGLTAPRF1TBX21TNFRSF4TNFSF10TNFSF8CCR4GATA3IL5IL6LATPDCD1RNF128TNFRSF8

Paper: PMC2631475
